Paper: PMC4800424
Gene lists read by software from the paper's tables and supplementary files (Rummagene). Names were converted to human gene symbols, whatever the organism studied; row order is not kept.

Column: srep23330-s3.xls-HKG_orthologs-human_HKG
Caption: Supplementary Data 2
Genes (263): ABI1 ADH5 AKIRIN1 AKIRIN2 AMD1 APPL2 ATL2 BAP1 BRAT1 BRD2 BRD4 BRD7 BRD9 BRF1 BRF2 BRK1 BSG BTD CAMTA1 CAMTA2 CASP3 CASP7 CASP9 CBX3 CBX5 CHP1 CIB1 CIC CLK3 CLP1 COMT CREG1 CRK CRY2 CTBP1 CTCF CYC1 DAD1 DAP3 DAXX DEF8 DEK DPP7 DR1 DROSHA E2F4 EAF1 ECD ECSIT EIF4G1 EIF4G2 EIF4G3 EIF5B ELF2 ELK1 ELK4 EMC1 EMC10 EMC2 EMC3 EMC4 EMC6 EMC7 EMC8 EMC9 ENDOG ERO1A EXD2 FAF1 FAF2 FH FIBP GCLC GCLM GDI2 GLI4 GLO1 HPS1 HPS6 HS2ST1 HS6ST1 HTT IDE IMP3 IMP4 JAGN1 KDM4A KLC4 LAP3 LARP1 LARP4 LARP7 LIG3 LIG4 LIN37 LIN54 MARS2 MAX MED10 MED11 MED13 MED14 MED16 MED19 MED20 MED21 MED24 MED29 MED31 MED4 MED6 MED7 MED8 MEN1 MIA3 MLF2 MRI1 MRPL57 MRPS18A MRPS18B MRPS18C MTCH1 MTCH2 MTM1 NMD3 NMT1 NOL10 NOL11 NOL12 NOL6 NOL7 NOL8 NUB1 NUDC NUFIP2 OAT OAZ1 OAZ2 OPA1 OPA3 ORMDL1 ORMDL2 ORMDL3 OS9 OSBP PAK2 PARK7 PARP1 PARP3 PARP9 PCM1 PCMT1 PDK2 PDP2 PELO PES1 PGK1 PHAX PLD3 PNN POMP PPA1 PPA2 PPAN PPCS PRELID3B PTEN PUM1 PUM2 PYGO2 PYM1 RAD1 RAD17 RAD50 RAD51C RALA RAN RANGAP1 RDH14 RDX REPS1 RIC8A RIN2 RPL35A SAV1 SCAMP2 SCAMP3 SCAP SCRIB SCYL1 SCYL2 SCYL3 SDHA SDHB SDHC SET SMG5 SMG7 SMG8 SNAP23 SNAP29 SNAP47 SNAPIN SNF8 SOD1 SPAG7 SPAG9 SPEN SRA1 SRP14 SRP19 SRP54 SRP68 SRP72 SRP9 SSRP1 ST7 STAM STAM2 STAU1 STAU2 STIM1 STIP1 SUB1 SUN2 TEF TEX2 TEX261 TEX264 TFAM TLK1 TOB1 TOPORS TPI1 TSG101 TSR1 TSR2 TSR3 UBL3 UBL5 UBL7 UGP2 UNC50 UQCC2 URI1 USF1 USF2 USP10 USP14 USP16 USP19 USP22 USP25 USP33 USP38 USP39 USP4 USP47 USP5 USP7 USP8 WAC ZW10
